Paper: PMC9105485
Source: Rummagene, which extracts columns of genes from supplementary tables. Genes are given as human symbols even where the study used another organism, and not in the table's order.

Column: ijms-23-04716.nxml--Unnamed_1
Caption: DRG. The expression of COX-2, NGF, BDNF, Trk-A, and TRPV1 was upregulated (Figure 5, **Table 2**)  Western blotting expression of inflammatory and neurotrophin molecular in capsaicin and Li-ESWT group relative to sham control group on days 3 and 7 in dorsal horn of L6 spinal cord (n = 10 for each group). * p < 0.05; # p < 0.01; † p < 0.001COX-2NGFTrk-ATRPV1BDNF
Genes (5): NGF PTGS2 NTRK1 TRPV1 BDNF
